Paper: PMC5973568
Source: Rummagene, which extracts columns of genes from supplementary tables. Genes are given as human symbols even where the study used another organism, and not in the table's order.

Column: pone.0197575.s001.xlsx-Sheet1-Abbr
Caption: as RoW (detailed names and abbreviations of sectors in RIOT of WIOD are in **S1 Table**)  Detailed names and abbreviations of sectors in RIOT of WIOD.(XLSX)  Click here for additional data file
Genes (19): RPS27, HTR1E, RPS19, PSMD1, RPS23, RPS21, RPS28, RPS5, RPS16, RPS24, RPS26, RPS17, RPS25, RPS18, RPS15, RPS13, RPS20, FAU, RPS29
